Paper: PMC7581237
Gene lists read by software from the paper's tables and supplementary files (Rummagene). Names were converted to human gene symbols, whatever the organism studied; row order is not kept.

Column: ao0c03420.nxml--gene_symbol
Caption: of the top enriched TFs and the proteins regulated by them is displayed in **Table 3**  List of TFs Regulating the Rotenone- and Yashtimadhu-Induced Differentially Expressed ProteinsSP1KLF7SP4EGR1NFYAGABPANRF1YY1ELK1HNF4A
Genes (24): UAP1L1, PPP1R9B, SH3BGRL, KLK11, CTTN, ZRANB2, CD63, OAT, PHLDA3, TRIM65, CD59, ANLN, PLCH1, NUCLEOLIN, SOD1, H1-3, PYGO2, LRRC14, CALU, TSLIG2, HSPE1, BRD9, RPL37, XRRA1

Column: ao0c03420.nxml--proteins
Genes (13): RPL37, SSB, TBCA, CTTN, SOD1, CALM3, SKP1, DCUN1D3, CYP51A1, EIF4B, PSAP, HDGF, AGPAT1

Column: ao0c03420.nxml--TF
Genes (10): SP4, NRF1, EGR1, YY1, HNF4A, KLF7, SP1, ELK1, GABPA, NFYA
